Paper: PMC7818937
Gene lists read by software from the paper's tables and supplementary files (Rummagene). Names were converted to human gene symbols, whatever the organism studied; row order is not kept.

Column: 13059_2021_2263_MOESM3_ESM.xlsx-high_all_circRNA_fold_mouse-gene
Caption: 1: Figure S1a,b, Additional file 2: Table S1, see details in “Methods”. We found 1**3**  Additional file 3: Table S2. List of 134 highly expressed HCC circRNAs with 20 conversed circRNAs labeled in yellow
Genes (123): PNN, RAPGEF5, SCMH1, RAB6A, HIPK3, PCMTD1, PARD3, ATP5F1C, ZBTB44, SLTM, ARHGAP12, GON4L, SAFB2, HTT, RBM23, ZKSCAN1, FAM13B, FNDC3B, DOP1B, BRD10, ZBTB20, PLOD2, FBXO7, NRIP1, ESYT2, RARS1, LRP6, NPEPPS, ASXL1, SKIL, KANSL1L, TTC39C, PTGR1, UGP2, PHKB, CAMSAP1, PICALM, MITD1, NFATC3, TLCD4, PROX1, KPNA5, SLC8A1, HAL, ABHD2, PTP4A2, TUT7, LMBR1, FBXW7, CCDC126, LARP1B, GPBP1L1, VAPB, C3, ZDBF2, PHC3, RHOBTB3, REPS1, SETD3, FCHO2, KDM4C, UBA2, UBR5, USP25, LIFR, XPO1, SOX5, KLHL8, PHF21A, DYNC1H1, SRSF4, URI1, N4BP2L2, SCLT1, MAN1A2, NBPF1, SMARCA5, SFMBT2, ZFAND6, ANKRD12, ARHGAP5, ASPH, FANCL, LZIC, DCUN1D4, RBM33, KDM1A, GOLPH3, RBM39, CSNK1G3, MAN2A1, CORO1C, ECPAS, FBXW4, ASH1L, YPEL2, CDYL, UBE3A, ANKRD17, CGNL1, FGGY, ZNF292, ATXN2, VAMP3, CEP70, ARHGEF12, NCOA2, RNF13, ERBIN, VPS13C, SIRT5, EXOC6B, RAB3IP, HP1BP3, UBAP2, CEP192, NAB1, SLC41A2, BACH1, ZNF148, ASAP1, RSRC1, STK3

Column: 13059_2021_2263_MOESM3_ESM.xlsx-high_all_circRNA_fold_mouse-Unnamed_197
Genes (21): ZKSCAN1, LARP1B, UGP2, PNN, HAL, TLCD4, ABHD2, SIRT5, CGNL1, VAMP3, HP1BP3, KLHL8, GPBP1L1, SOX5, PTGR1, REPS1, C3, FBXO7, FGGY, ARHGEF12, LIFR

Column: 13059_2021_2263_MOESM2_ESM.xlsx-expressed_circRNA_fold-gene
Caption: RNA sequencing (rRNA-depleted RNA-seq) data of paired primary tumors and adjacent normal tissues from **2**  Additional file 2: Table S1. List of circRNAs in 20 HCC patients
Genes (1579): SDCCAG8, MAP3K1, ANKRD13C, RNF169, CSNK1G3, ARMH3, RALGAPA2, CPAP, BACH2, REPS1, PPIG, RNF13, SEC61A1, NAA16, DNAJC1, ANO10, ADK, CNOT6, GCN1, STK33, TNPO1, CHD1L, MLH3, TRIM24, GNB1, MYO9B, SAFB, COL24A1, R3HDM2, ZDBF2, FAM53B, PRELID2, IL6R, VMP1, TFDP2, KLHDC10, ASH2L, ATP7A, APLP2, MTNAP1, RRAS2, ENPP1, FGD4, HGD, YTHDF2, ENGASE, SND1, ECPAS, ZFC3H1, SCFD1, CD99L2, MSANTD3-TMEFF1, SLMAP, CRBN, IMMP2L, ERCC6L2, NUSAP1, SENP5, XRN2, TRUB1, ALDH1A1, CPB2, CDK14, FAM13B, SOS2, EFCAB13, LEPROTL1, ZBTB10, KIAA1958, PTP4A2, TAX1BP1, SCAF11, PTPN4, RIC8B, NDUFS4, MAST3, SP3, RCL1, UBE2K, NDUFA10, TMEM87A, BDH1, TIMM23, PCNT, NEIL3, UBE2E3, EMILIN2, MED13, SLC22A25, SPECC1, CHD9, CCDC7, DENND4A, RREB1, GABPB1, ABCA1, SOD2, NFAT5, MCM6, TMEM138, CTCF, MAP7, CLNS1A, MRPL2, RNF214, SGMS1, MCTP1, LIMS1, GANAB, TTC1, SLC22A3, NR1I3, CMPK1, PARP4, MAN2A1, FBXL17, DHTKD1, SETBP1, ZC3H7B, GDI2, MERTK, ZNF766, WAC, ACSS3, PHC3, BTBD10, TLE1, CALD1, R3HDM1, CAPRIN1, DENND4C, TNIK, BAGE3, LRCH3, PATJ, NCAPG, MRTFB, IL4R, PALM2AKAP2, GAS2, HPRT1, PAIP2, RPSA2, PARN, RNF10, MIA2, LDLRAD3, KDM8, KDM4C, RANBP17, ACACA, PPARA, NUP153, FARSA, MYCBP2, FKBP8, CNOT6L, BPTF, YWHAE, UVRAG, RNF19A, AKAP12, TRIP12, CCT2, RAPGEF6, CRCP, NADK2, TET1, CCSER2, AKAP10, GGA3, RAD23B, FAT1, RUFY2, ELMOD3, PLCH1, NPAT, FIP1L1, GNB4, EPB41, CEP85L, PSMD1, GREB1L, SMC3, CUX1, C2CD3, STRN3, ZMYM4, AKR1A1, TRIM33, ARFGEF1, BKGD, PHLDB2, DOCK11, GPC3, FBXO11, STIL, GFM2, PPP2R5A, SHC2, PSD3, MBD2, KCNT2, ASB3, BDP1, SANBR, MAPK1, SQSTM1, GIGYF2, GATAD2A, UBAP2, ADPGK, HADHB, CDC42, HABP4, PTPRA, MTMR12, PRUNE1, HIBADH, NUP42, CCZ1B, SOX5, GSAP, SMAD2, CDC25C, QDPR, CPLANE1, CRIM1, SLC2A13, CHST15, TPP2, ATP13A3, RSF1, IBTK, ZNF512, SSH2, SNX1, LNX2, SCARF1, MAPK8, TEAD1, MCCC1, SDHAF2, CTTN, NFIB, PHRF1, ZNF236, PDS5A, RAB2A, ARHGAP26, RPS6KB1, GMPS, ESCO1, SLCO1B1, SAFB2, PIK3C2A, ADGRB3, PRMT3, WDR37, CDR2, CCDC91, GOLGA1, ANKRD11, CNN2, NARS1, PTPRM, C9, LDLR, DIAPH1, WWC3, MVB12B, LPAR3, CRKL, PRKACB, MTUS1, CYP2C9, OGA, WSB1, NEK9, ZFYVE9, ABCA10, ZHX3, PKHD1, SIRAL2, ARID1B, KLHL2, HNRNPM, CEP192, HERC4, MTCL1, YEATS2, DNTTIP2, ADGRA3, RICTOR, KLRC4-KLRK1, MITD1, ATG2B, ACSL3, DENND5B, RABGEF1, NCOA6, BRWD1, ZNF608, ZBTB35, SLK, ARHGEF12, RABGAP1, ZBTB46, A2M, ABCB4, KCNH1, FAM120B, NAPB, UGP2, ADGRL2, PRKAA1, NPRL3, FCN3, TPM3, PSMB1, SCMH1, TSHZ2, STXBP5, MTREX, EIF4B, HYCC1, VPS13D, CEP43, CEPT1, ATXN10, TASOR, EPB41L2, MASTL, TMCC1, DDX50, PARG, ZNF800, DDX6, FNIP1, NF2, CDK17, AFF4, ARSB, SPATS2L, RBM23, SATB1, RAB3IP, DROSHA, POF1B, FCHO2, PDCD11, SEC62, KMT2C, CEP72, PDLIM5, RPS6KC1, PAN3, TMEM245, ZNF680, PARP8, CGNL1, SLX4IP, DPYD, LRCH1, ZNF652, TMTC2, NCOA3, CPS1, TMEM135, CEMIP2, CYP2C19, FSTL5, RBMS3, CCDC126, TBC1D31, ATE1, FGL1, FAM120A, MARVELD2, EEA1, CUL5, PPP1R12A, ATRNL1, PIAS2, SLC41A2, SLC29A4, GPHRB, EHHADH, VPS13A, GLUD1, HERPUD2, CCDC50, NFKB1, TNPO3, NUDC, DMTF1, EIF3H, PPA2, EEF1AKMT1, CEP70, NCOR1, GALK2, TUT4, TMEM50A, ERC1, SLC60A2, MGA, DNM2, PHF7, RPAP2, POLR3C, ADAMTS17, INTS6L, XKR9, CEP85, SORBS1, ZSWIM6, CCDC134, IQSEC1, RBMS2, MRPS35, PRIM2, NUP98, TANC1, LMF1, UBAP2L, PHF14, ANKRD12, ILKAP, AFG3L2, SMO, SENP6, CD302, FAT3, DPY19L1, PARD3B, CBFA2T2, SMYD3, CRYL1, GK, LMBRD1, SNX27, SCCPDH, CEP290, DERL1, EPRS1, POLR2A, PRKAR1B, ATR, TBC1D12, ATP6V0A1, NUP54, ATF2, SELENOI, NUP35, RIDA, DYM, SLTM, COPA, AFF2, HSPA4, MYO10, SKA3, NAP1L4, PAK2, RBM6, ROBO1, SLC25A13, ZRANB1, ESRP1, CDC14B, APPL1, KTN1, SNRK, RANBP9, GSDMB, MTM1, AEBP2, GKAP1, WWP1, RAB23, ATXN1, MRPL3, NAB1, NOM1, UIMC1, AGK, MAP3K5, FMNL2, EFCAB7, SYNE2, SNX11, ESYT2, ABAT, SLC39A5, DNAH14, BARD1, ZNF430, AKR1D1, TGIF2-RAB5IF, SPG21, FRYL, LIFR, CABYR, ZMYND11, SLC8A1, LNPK, ZBTB1, KDM1B, KCNN2, PTPRG, WDR41, PPWD1, ATP11B, LRPPRC, ITPR2, EMC2, HUWE1, GOLPH3, CFLAR, NDUFS1, ACAP2, NR5A2, PPP1R13B, NPEPPS, SFI1, STXBP4, UBAC2, NIPSNAP3A, MAP4K3, PDHX, LAPTM4B, REPS2, COX5A, ASAP1, EMSY, KRABD5, UGGT2, SAMHD1, TENT2, USP48, MBNL1, ORC4, RAB11FIP1, HMGCS1, ALB, ERGIC1, CCDC14, PIBF1, FBXW4, TARS2, QKI, PTK2, GPBP1L1, HERC1, CFH, PLG, CNOT2, DZIP3, HECTD1, PIPOX, BCAR3, NCOA2, ABHD2, RELB, PEX6, RIPK1, GLIS2, DISC1, NAE1, LPAR1, MLLT10, PSMA7, PCMTD1, USP1, BRWD3, PPP6R2, CPQ, PLOD2, TERF2, UQCRC2, CDC42BPA, KRIT1, USP14, ZBTB20, VRK2, PHKB, PLCE1, DYNC2I1, TRIM25, PTBP3, IDE, ATRX, ACTR6, LPGAT1, BACH1, RNF168, SWT1, UPF2, LZIC, RSRC1, TMED2, CSDE1, TAF9, PDIA4, AFTPH, NF1, POC1B, SLC37A3, SH3PXD2A, IARS1, SPATA13, SHOC2, USP33, YTHDF1, IQGAP1, SBDS, MLIP, FOXO1, HTT, BABAM1, CUL3, PPP2R3B, TUBGCP3, RPS6KA3, MID2, GCLM, HAT1, BMP2K, IQGAP2, HP, MIER1, PARD3, SLC38A1, MRRF, PCM1, PCNX2, CNIH4, SCP2, ACAT1, EPHX2, MRPL30, GPATCH2L, CES2, DNAJC5, ZNF407, AGMO, CLK1, LARP1B, TXNRD3, RBPMS, PMS1, PPM1D, PTGR1, DNAI4, ZNRF2, FAM135A, ST3GAL5, ZCCHC4, TRPM7, SLC39A8, FMO5, USP25, TSN, ZNF208, SMC1A, TFPI, C2orf42, ZKSCAN1, PDE8A, C5, TRPC1, COP1, ASCC3, AP3S2, ZNF827, ANKRD36B, CTNNA1, MTRF1, P4HB, ZC3H14, UBE2D2, ME1, ERP44, AMY2B, GLG1, SLC25A26, TBCD, METTL3, ATG7, PUM2, EIF3M, ITGB5, TFEC, PLCL2, PHF8, SPECC1L, SCAF8, EXOC5, ATP9A, NMT1, EXOC6, MTDH, SLC4A4, GTF2I, NOP58, AGTPBP1, STX12, CERS6, APBB2, HBS1L, CEP128, SKIL, C4BPA, TEX2, PLXNC1, OMA1, PCNX4, ATP11C, GPHRA, VEZT, RBM33, GNAQ, ARID1A, UBE2V2, LRBA, GPATCH2, NAXD, PLEKHM3, MKLN1, CCNG1, EGLN1, SUPT20H, SHANK2, DEPDC5, SLC4A7, GOLM2, ASXL1, NHLRC2, POGZ, AFF1, RNF180, GLIS3, CLASP1, ASH1L, B4GALT6, THOC2, RNF19B, IL6ST, RAB18, TRAPPC8, RPS5, TOM1L1, SPAG9, EPCAM, TAF2, PIP5K1C, CCDC125, UBXN4, CYP2C8, SDAD1, TIMMDC1, SYNCRIP, TTBK2, FOXO3, ADAMTS6, COBLL1, ACMSD, TSNAX, SLC25A16, RHOBTB3, EML5, RBM34, PPM1B, ZFAND6, CACUL1, FNDC3A, SETD3, BNC2, ATF7IP, CHD6, ANKRA2, ZBTB11, PARP9, PDE4D, CHD2, CLIP1, KANK2, ZNF841, FARS2, SHKBP1, AGPS, SUCLG2, GPBP1, EYA3, FNTA, ARIH1, VPS36, HNRNPC, FBXL5, UXS1, WDFY1, ZCCHC7, RUFY3, KIF20B, CREBBP, PPP3CC, CREBL2, AFM, LONP2, FOXK2, SLC15A4, FAM193B, ANK3, ZNF148, MLYCD, AGGF1, PAPSS1, LCLAT1, ARL1, NAPEPLD, SLC43A1, TNFRSF21, LRP5, IKBKB, SNX14, ERBIN, ZFHX4, MAGI1, FYB2, RHOT1, LCOR, LCORL, LYN, DOCK4, CPEB3, THRB, FOXN2, USP3, ITCH, TXNDC16, ARHGAP5, ECSIT, RLF, THAP4, UBQLN1, GON4L, CEP350, ANKRD26, FBXW7, ARHGEF10L, ATP5F1C, DNAJC16, CLIP4, CA5A, SMAD4, MMD, ACSM1, TPST1, GBA3, DENND6A, FOXN3, YPEL2, VPS35, DNA2, RASSF8, GPC5, TRMT2B, COA1, SLC35D2, KIF5B, MAP2K4, TGFBR2, SRBD1, GRAMD4, BIRC2, FAM185A, POLI, NBEAL1, DEF6, FLI1, CHD7, KIDINS220, ABCA5, ATXN7, SUZ12, CNTLN, L3MBTL4, GRB10, PHIP, SCAP, CHMP5, SMAD5, SUGCT, SNRNP48, GAS2L3, ANKS1B, CORO1C, KLHL22, NBPF1, RNF220, UBA2, LRRK2, ERICH1, STK3, ST3GAL6, ARHGAP12, MAN1A2, PI4KB, MFSD8, DENND1A, OTUD4, CAMSAP2, ABCB11, VAPB, HP1BP3, HOMER1, EZH1, PBLD, TMEM165, AFAP1, ACACB, IGF2R, RGPD6, TP53BP2, RBM39, STT3B, SEL1L3, LPA, ZNF124, AMACR, RAB21, HAL, SUMF1, RGS12, NR1H4, ZNF362, UTRN, SUCO, COG3, GRHPR, GOLIM4, PDS5B, CARF, G3BP1, FOCAD, PRRC2B, IRAK3, AP4E1, TRAPPC6B, DIS3L2, VRK1, EPS15, ABCA6, CBR4, MED30, EIF2AK1, TCEA3, YY1AP1, C3, CEP162, FAM228B, HMGCL, KAT6A, IPO7, WDR7, ZNF532, MTA3, REXO4, MSH3, GBE1, SLC10A1, ZNF215, GFRA1, RARS1, TDRD3, FAM169A, TMPO, STX17, HEXB, CEP112, UBXN7, TET2, PAWR, TM7SF3, CDK8, FARP1, NCOA4, UBR3, C1S, RAPGEF5, PIK3R2, PPP4R3A, SLAIN1, MTSS1, SIPA1L2, ARCN1, FAF1, PLPBP, DGKE, NSD2, PPP6R3, MVP, ANKHD1, CCAR1, PCSK6, NFATC3, NSUN6, ZNF292, NNT, PCCA, KHDC4, ALDH3A2, BAZ1A, ALAS1, PPP2CA, ARSL, PANK2, RAB27A, BBS9, ERCC6, MCCC2, PRPSAP1, AKAP7, SAMD3, AKAP11, PNN, MAPK9, PTPN22, PSPC1, RPRD1A, PDXDC1, FBXO9, SP140L, FGFR2, MASP2, PUM1, DOP1B, RYK, CANX, TUT7, ERBB3, GAPVD1, MTMR10, NIPSNAP2, PSEN1, ARID4A, SEPSECS, TM9SF3, SATB2, MCTP2, DYNC1LI1, NCOR2, DNAJC2, FGGY, TBCEL, RBM14-RBM4, VWA8, ZZZ3, UBR2, SEC24B, BNIP2, FUT8, SLC33A1, NOLC1, NFIC, EXTL3, SF3B1, APLF, AMBRA1, NUCKS1, SGCE, ANKIB1, QSER1, CLGN, ARHGEF26, CDC42BPB, LARP4, ARFGEF2, SRSF4, RPA1, INO80, ACAD11, BANP, AASS, RNF138, CDYL, CARNMT1, PROSER2, PDIA3, OXNAD1, PTTG1IP, ATF7IP2, CCT3, MDM2, GTF2E1, DEK, MAP3K4, CCDC9, SLCO1B3, MYO5B, PHF21A, SUPT5H, SMARCC1, INTS2, LRP6, GSK3B, NBEA, VAMP3, ASPHD1, SH3RF1, CDK13, OLA1, ARL8B, PATL1, ZSWIM5, NIPBL, UBE2G1, BRD10, KANSL1, RNF111, UTP18, URI1, PIK3C3, SP100, UNC13B, FAM114A2, IFNGR2, ACER2, KPNA5, ELP3, SPPL3, PPFIA1, ZBTB40, TLCD4, MACROH2A1, DAP3, UBP1, BUD23, CCNB1, USPL1, FOXP1, DNAJB6, RGPD8, ATAD2, THSD1, DDAH1, MTX2, HIPK2, SH3D19, RERE, APOOL, DLG1, SFMBT2, NPLOC4, RTN4, NFX1, ZBTB16, EIF3J, PPHLN1, SEC24A, STAT3, ICA1, MINDY3, BAZ1B, SEC63, CNTRL, ATM, ETNK1, ANKAR, EFR3A, MBTD1, ZNF337, RANGAP1, DNAJC6, TCEANC, TTC39C, UBE2R2, MEMO1, WDR1, DDX21, ADARB1, ARHGAP10, EHBP1, TMEM38B, KMT2E, PAH, MED13L, PDE4B, HMGCS2, ACVR1, DYRK1A, RBM5, ACADM, API5, CTBP1, ZFPM2, QTMAN, UBXN2A, AMD1, SMG1, VAV2, L3MBTL3, NAV3, TOGARAM1, MCU, POLD1, REV1, EIF4G3, CWF19L2, NDUFB2, EPB41L5, TMEM59, ZNG1F, MPP1, UCHL3, AOX1, SDF4, SPIDR, CRPPA, PZP, NRIP1, METTL8, MDN1, PDE3B, C6orf136, RCAN3, PLEKHM1, TMEM181, SPICE1, GLS2, MBOAT2, NEMF, THNSL2, SHPRH, NEK6, OTULIN, FBXO7, RASGEF1B, SRCAP, PIK3R3, STK39, UBN2, USP7, KDM1A, CBL, UBR5, RNF149, NECTIN3, MFSD2A, STAU2, BIVM, CCZ1, CDK19, FGD6, AFDN, RPH3AL, ELK4, ZNF81, SLC12A7, USP31, SEC11A, ITGAL, HOOK3, N4BP2L2, VPS13B, USP6NL, SESTD1, P4HA1, ANKH, SETDB2, SCYL2, BIRC6, PITPNB, BCR, ARHGAP15, LMBR1, FARP2, CWC27, XRN1, TOR1AIP1, PSME3IP1, ARHGAP32, DENND1B, GPLD1, PAPOLA, KATNAL2, SPAG16, YME1L1, DEPDC1B, FOXJ3, GLCE, MCM10, SLAIN2, AMFR, OCRL, PDE7B, RILPL1, SIPA1L3, SERGEF, DMGDH, MANBA, MIGA1, SNX13, TMOD3, ZEB1, TBPL1, LYST, HIPK3, RRP36, PAPPA2, DBP, SCLT1, HPS5, MLLT1, FKBP5, ST7, SRP72, DNAAF11, TAB3, NSD1, NAA25, RSRC2, TTC28, PDCD4, NLK, NUP50, ARL13B, RMDN3, RAD18, ATP9B, DGKD, EHMT1, DCUN1D4, RANBP2, ILRUN, TRNT1, PRRG1, MAPKAP1, ANP32B, CDYL2, NRDC, DYNC1H1, ZNF133, KDM5A, PLD1, AGO2, HIF1A, ENC1, KANSL1L, ITFG2, CHD1, BBX, ZC3H7A, CLPX, MFN2, DMD, RELL1, SNX25, BCO2, NEK4, EPSTI1, SOBP, ZFY, KANK1, EXOC6B, DHDDS, LMTK2, ERI3, NUP205, ABCD3, EPHB4, CPSF6, ACVR2A, CLEC16A, NUFIP2, SLC12A2, DDX3Y, TLK1, ARHGEF28, CDKAL1, ZMIZ1, VAPA, ANO5, PANK3, PALS1, EZH2, PTPN12, ACBD6, POM121, ELF2, CCDC90B, AFF3, AGFG1, PRPSAP2, TBC1D1, SCAMP1, ZZEF1, PIK3C2G, TRAF5, MAP3K13, PICALM, LRRFIP2, CLN3, UBR1, ADAMTS13, CDK12, MTHFD2L, AP3S1, NEDD4L, DNAJC3, CAMSAP1, KDM4B, KCTD3, PPP1R12B, MTR, BCL11B, CCDC18, AATF, USO1, POMT1, LRMDA, RAP1B, PECR, PRRC2C, GPATCH1, TRIM35, USP30, XPNPEP3, ATXN2, ZNF638, FNDC3B, DOCK1, PHF3, HECTD2, MIMS1, ARF4, ANKRD46, CLASP2, PPP4R1, STAM, ALS2, NR3C2, MIB1, OGDH, FCHSD2, DENND2A, IKZF1, ZC3HC1, UHRF2, GDAP2, DUSP16, BRAF, KIF3B, STX6, KNG1, RHBDD1, SMARCA5, RPRD1B, DCAF6, UBE3A, CAPZA1, KLHL24, ZBTB44, RALBP1, WDR33, MTMR3, UBE2Z, SLF1, BMPR2, DEUP1, AURKA, PROX1, PSMC3, MET, SOX6, FTO, HSDL2, ZNF516, MARK4, SLC38A9, CTNNB1, RFC1, ZC3H6, SEC31A, CTNND2, TTC33, DDI2, SLF2, ABL2, EVC2, LUC7L2, FANCL, GNAO1, ANKRD17, HRG, CSPP1, TBC1D14, AAGAB, RDH11, MALT1, CASP8AP2, MTCL2, RPN2, KLHL5, COMMD1, ZFX, CCDC66, TTC13, PAFAH1B2, TOP1, PIK3R1, ZC3H13, TNFAIP8L2-SCNM1, TANK, GRB14, RASA2, EP300, PHF20, SIRT5, NBAS, GSPT1, VPS13C, TUSC3, CCNYL1, BRIP1, APOH, PKN2, GSE1, ISOC1, ARHGAP29, RNGTT, AKT3, RIMS1, GLS, MTO1, ETFA, ZDHHC21, TENT4A, VPS37A, ASPH, SNX6, RASA1, SAMD4A, CAMLG, TPRG1, SHF, EVI5, PPP2R5C, TBCK, ACSL4, PLEKHM2, GDA, SPATA6, DRC8, UBE2Q2, ZCCHC2, XPO1, RIT1, CCNY, ZNF644, ARAP2, TJP1, PMPCB, CASD1, DHRS3, PTGES3, ATF6, SETD2, RNASEH2B, ATOSA, SLC22A10, KLHL8, STRBP, NEK1, TOLLIP, RSL1D1, ATAD2B, RAB6A
